Paper: PMC7469327
Gene lists read by software from the paper's tables and supplementary files (Rummagene). Names were converted to human gene symbols, whatever the organism studied; row order is not kept.

Column: 12974_2020_Article_1944.nxml--Gene
Caption: a true genetic disease, individuals with relatives who have been diagnosed with MS (particularly **1**)  Summary of studies associating inflammasome genetics and MSNLRP3⇒ Downregulated in healthy controls⇒ Gain of function mutation associated with increased severity⇒ Multiple rare variantsNLRP1NLRC4NLRP12CASP1PYCARD
Genes (6): CASP1, NLRC4, NLRP1, NLRP12, NLRP3, PYCARD
